Paper: PMC6613696
Gene lists read by software from the paper's tables and supplementary files (Rummagene). Names were converted to human gene symbols, whatever the organism studied; row order is not kept.

Column: pone.0218946.s003.docx-0-Gene_names
Caption: of spontaneous NETs, or NETs obtained with LPS, A23187 and PMA (Fig 1A and **S1 Table**)  List of all proteins identified by mass spectrometry.The symbol “+” identify the proteins present in each experimental condition (Fig 1A).(DOCX)  Click here for additional data file
Genes (317): ABAT, ACO2, ACSL1, ACTA1, ACTB, ACTBL2, ACTG1, ACTN1, ACTN4, ACTR2, ACTR3C, ADD2, AIM2, AKAP6, AKAP8, AKR1A1, ALDOA, ANXA1, ANXA3, ANXA5, ANXA6, AP2A2, AP3B2, ARF3, ARHGDIB, ARPC2, ARPC3, ASAH1, ATAD5, ATP1A1, ATP1A3, ATP5F1A, ATP5F1B, ATP6V1A, ATP6V1B2, ATP6V1E1, AZU1, BASP1, BLTP3A, BSPRY, BST1, BTAF1, C1QBP, CA2, CALB1, CALM2, CALR, CAMK2A, CAMK2B, CAMKV, CAMP, CANX, CAPG, CAPZA1, CAST, CAT, CCDC154, CCT3, CCZ1, CD44, CDH2, CEACAM6, CEACAM8, CENPE, CEP112, CFL1, CHIT1, CKB, CKMT1A, CLIC1, CLTC, CNP, CNTN1, COPG1, CORO1A, COTL1, COX5A, CS, CSTB, CTSG, DCD, DENND4A, DLST, DNAH5, DNASE1L3, DNM1, DPYSL2, DST, DYSF, EEF1D, EEF2, EHD1, EIF3G, ELANE, ELK4, ELP3, ENO1, ENO2, EPX, ERN2, F2RL2, FGA, FHAD1, FLNA, FSCN1, GAPDH, GDI2, GLO1, GNAI1, GNAO1, GNB1, GNB2, GOT2, GPD2, GPI, GRIA2, GSN, GYG1, GZMH, H1-3, H2AC14, H2AC21, H2BC15, H3-3B, H4C1, HAUS5, HBA1, HBA2, HBB, HBD, HK1, HMGB1, HMGB2, HMGN1, HMGN2, HNRNPA2B1, HNRNPH1, HNRNPK, HRNR, HSP90AA1, HSP90AB1, HSPA12A, HSPA1B, HSPA5, HSPA8, HSPA9, HSPD1, HSPE1, HUS1, INA, INPP5D, IQGAP1, ITGAM, ITGB2, KRT1, KRT10, KRT8, KRT9, LAMP2, LARP7, LASP1, LCP1, LDHA, LDHB, LRP8, LSAMP, LTA4H, LTF, LYZ, MAN2B1, MAP2, MAPRE2, MAPRE3, MARCKS, MBP, MDH1, MDH2, MECP2, MPO, MSN, MUC6, MYH9, MYL6, NAP1L4, NAPA, NCALD, NCOA1, NCOA3, NEDD8, NLN, NPM1, NSF, NXN, OGDH, ORM1, PACSIN1, PCMTD1, PFN1, PGAM1, PGD, PGK1, PHB2, PKD1L2, PKM, PLP1, PPIA, PPP1CB, PPP1R36, PRDX1, PRDX5, PRKCB, PRMT1, PRPF40B, PRTN3, PTMA, PTPN6, PTPRC, PTPRJ, PYGL, RAB1B, RAB3A, RAB3D, RAB6B, RAD50, RAN, RAP1B, RBM11, RNASE2, RNASE3, RNF214, RPL28, RPL8, RPLP1, RPS2, RPS27, RPS4X, RPS6, RPS7, RRBP1, S100A11, S100A12, S100A8, S100A9, SDHA, SENP6, SERBP1, SERPINB1, SERPINI2, SETX, SF3B1, SH3BP5, SHB, SIRPA, SKP1, SLC16A3, SLC1A2, SLC25A12, SLC25A5, SLC25A6, SLC4A2, SLC8A2, SLITRK2, SOD2, SORBS2, SPTAN1, SPTB, SPTBN1, STMN1, STX1A, STX1B, STXBP1, SYCP3, SYN1, SYN2, SYNCRIP, SYNJ1, SYT1, SYTL2, TAGLN2, TKT, TLN1, TMEM69, TMSB4X, TPI1, TPM4, TPPP, TTC16, TUBA1A, TUBA1B, TUBA4A, TUBB, TUBB2A, TUBB4A, TUBB4B, TXN, TZMP1, UACA, UBA1, UBB, UBTFL1, UNC13D, VASP, VCL, VDAC1, VIM, VSNL1, WASF1, WDR1, XKRX, XRCC6, YBX3, YWHAB, YWHAE, YWHAG, YWHAZ, ZNF251, ZYX
